Paper: PMC4495656
Gene lists read by software from the paper's tables and supplementary files (Rummagene). Names were converted to human gene symbols, whatever the organism studied; row order is not kept.

Column: v1.xml-Table_1-Primer
Genes (6): ADAMTS5 IL6 MMP13 MMP3 TNF TRAF6
